Gene lists read by software from the paper's tables and supplementary files (Rummagene). Names were converted to human gene symbols, whatever the organism studied; row order is not kept.

Genes (1272): LASP1, PPA2, A2M, THY1, SERPINC1, ZFPL1, CTSA, MDH2, NADK2, ALDH1B1, ACTB, PDE4DIP, ADAM17, LNPEP, YWHAQ, SLC29A1, C5orf15, CCT6B, CPT1A, PGD, HLA-A, TSPAN4, YWHAH, ITGA11, ATP2A2, KIAA2013, SLC12A2, CLU, RARS1, MT-ATP8, NONO, MSMO1, SERPIND1, SHMT2, ITGA6, MME, SUB1, PRDX4, CCPG1, SCARB2, MMP14, TMEM97, CAND1, PHB2, ECHS1, COPG1, TPT1, MICA, FAS, CYRIB, APP, SLC52A2, EIF5, P3H4, DNAJA1, CPD, TMEM87A, HS6ST2, TUBB4B, EMP3, RPS28, SUSD5, PHB1, YWHAG, SCPEP1, SLITRK4, BTN2A1, CXADR, MYO1C, BST2, FDPS, PLCB3, SLC43A3, CALR, RHOA, GNAS, TUBA4A, GPD2, ABCC4, HNRNPM, NT5E, RPS6, ST3GAL1, TBXA2R, MBTPS2, PTPRK, CCDC134, BASP1, VCP, PLCH1, SLC46A1, SLC5A6, CYB5B, TMCO1, GNB1, CLEC3B, ETFA, RCN2, GOLIM4, RPL9, ESYT2, ATP5PD, EGFR, TMTC3, SSRP1, NPC1, PDIA6, DPP7, GNAI2, IGF1R, MGAT2, CTTN, HTRA1, ATP1B1, HMOX1, FZD1, LANCL1, ADGRG1, LAMA4, IGSF8, SLC25A5, LSS, SSR1, SLC25A1, VAPB, PGRMC2, MSN, LAMB3, LRP10, PIGK, FSTL1, TMEM167A, AKR1C2, HNRNPAB, KCTD12, CERS2, SLC2A13, PCBP2, HSPA5, CAMSAP2, MT-CO2, BACE2, RPL11, ERAP1, TOR1B, TGFBI, VARS1, HNRNPD, TOMM20, ANTXR1, DPM3, CLTC, UGT8, CAT, CNN2, TPM4, ITGA3, TUBB, PMPCA, ULBP2, ACTR3, ULBP3, SRPRB, CRIM1, PERP, ITIH3, TPP1, NECTIN3, MYH9, CTSC, LRPAP1, MAN2A1, LRP11, SCCPDH, GOT2, COL4A2, KDELR1, PRDX3, ATP2B3, CA12, SLC25A10, TOR2A, SLC30A1, SLC38A5, ACO2, TPI1, SLC25A13, EHD2, ARF4, ERGIC3, CLDND1, RAB14, GLIPR1, ERBB2, VAPA, RPS18, ATP2B1, RTN3, HSPH1, DHX15, ACLY, ARL1, VIM, IDH2, HCCS, SCARA3, FADS1, MYL6, ZMPSTE24, ITGB1, HEXB, HPCAL1, COX5A, LUM, LRP6, TM9SF1, CTSD, SGCE, PLD3, ATP1A1, HK1, SUCLA2, VLDLR, PDIA3, DYNC1H1, ERMP1, HFE, PSMD3, SLC7A11, LPL, RPS16, TSPAN14, GNS, ASNS, TMEM245, EMC1, SLC19A2, CYC1, GNA11, CKAP4, ATL3, CAP1, LMNA, DNAJB11, PFN1, SRP14, NHERF1, CD151, FAM3C, CD68, HSD17B12, ANXA11, NRAS, HMOX2, YWHAB, RNH1, UBIAD1, TRIM4, PRDX6, COL14A1, CLIC1, S100A10, B4GALT4, PARK7, DKC1, PFKP, PANX1, DLST, ATP6V0A1, NCR3LG1, RPL23, ATP2C1, TMEM63B, EDIL3, LRP5, MPDU1, TIMM44, SEMA3C, PPIA, CCN1, IMPDH2, ITGA5, ATP5F1B, FAM162A, SLC6A9, YIPF3, ACTN1, TGFBR3, FA2H, DNAJC10, TFPI, SLC9A6, CTNS, CRTAP, CNNM4, EOGT, PRNP, ETFB, ABCC5, CISD1, PROCR, CCT5, GGCX, LGALS3BP, ADGRE2, AGK, AHCY, EBF2, CAPN2, RPL5, KRT18, PLOD3, CHPF2, ADAM9, UQCRC2, SLC39A8, CD58, MGST1, XRCC5, CD276, S100A16, NCSTN, SORL1, NSDHL, TMED3, SLC2A6, EIF4A1, ITGB6, LMF2, GNB2, EPHA7, SUSD2, PVR, IL6ST, ALPL, GALNT7, NUCLEOLIN, HSPA9, TLN1, PENK, FKBP10, TCOF1, PACC1, ACADVL, IGSF10, AMIGO2, NQO1, CSF1, LDLR, MAN1A1, PBXIP1, CHST14, TMEM165, EFEMP1, DNASE1L1, RAB8A, NENF, PAICS, PNPT1, RPS29, TM9SF3, SDHA, CYP51A1, NPR1, ACAD9, TMED9, SLC7A5, RER1, GLA, EEF1D, PXDN, USP5, TOR1AIP2, TMEM59, PIEZO1, CLN3, PHPT1, ENPP1, GLG1, PIP5K1A, GRN, CNTNAP1, ALB, NEGR1, ITGAV, ALDH3A2, PARP1, NUCB2, EIF2S3, SRRM2, HEATR5A, PHGDH, RAB10, FOLR1, PCMT1, EPHX1, CACNA2D1, PLAUR, TARS1, PIGT, SNAP23, IL1RAP, NPNT, GSTP1, CLCC1, ALPP, FERMT2, ITFG1, SDC1, MOV10, TGFB1, TCP1, NPEPPS, BCAM, DNASE2, HGSNAT, DSTN, SPPL2A, SRSF11, ILF2, STIP1, UXS1, KRT2, ACTN4, HLA-B, PLXNB2, DDX1, ATP5MG, SLIRP, NUDC, LMAN1, WNT5A, GALNT1, PRCP, CSE1L, INSRR, ROBO1, GNG12, CXCR4, MESD, TIMP1, LPCAT1, SLC22A5, CD320, CD47, PGRMC1, APEX1, NEU1, RPS10, TUBA1C, PLXND1, CANT1, PLP2, HLA-C, GLB1, ITGA1, ATP1B3, PDIA4, ICAM5, OLFM1, LAMB1, RPL4, P4HTM, PSMD11, HADHB, LRRC8D, ABCB11, PZP, ANXA7, VDAC1, ENO1, S100A11, PCDH7, PLS3, GOLPH3, MYDGF, TECR, MANEA, PLXNA1, TOMM40, CLPTM1, AKR1A1, PGAP4, FLVCR1, P4HA1, KRT14, ALDOC, MAGT1, SLC38A9, SERPINI1, MSLN, APOE, GDI2, APOB, PLPP3, CNPY3, FUCA2, GPC5, SACM1L, SUMF2, ATP5F1C, DNAJC3, FBXW7, LARS1, CD99L2, RPS3, JUP, NPTN, EPRS1, HSPB1, EFNB2, CTNND1, WLS, YWHAE, MAP4, TTYH3, LRP8, MYOF, MTCH2, CKB, LRRC59, ADCY9, PODXL2, ATP5PB, SERINC3, TMX3, CYB5R3, HSPA4, SUCLG2, SLCO4A1, CBARP, FAT1, SLC12A7, RPS17, NAP1L1, ABCB7, SLC1A1, SERPINF1, TMEM237, SLC6A8, CCT2, TMEM33, NDUFV1, L1CAM, MLF2, TMX2, PRP4K, OLFML2A, RAN, MTHFD1L, PABPC1, PRORP, YWHAZ, TM7SF3, ARL6IP5, PTPRA, SCD, RPL12, LETM1, PODXL, HSP90B1, STIM1, SMOC1, AK2, PLPP2, TMED10, PLBD2, SLC4A7, GALNT2, B3GLCT, GGT7, MCOLN1, TOR1AIP1, TMEM176A, KATNAL2, RPS3A, CD46, TMEM179B, VASN, ACP2, SRSF3, RAB1B, SLC25A3, SPCS3, NUCB1, B4GALT3, PPIC, SERPING1, XXYLT1, MTHFD1, CALU, UQCRC1, POFUT1, ADGRG6, ITGB5, FADS2, TOR1A, RCN1, LMAN2, CDCP1, SERINC1, ACOT9, RRM1, CCT3, NCLN, TSPAN6, ALDOA, TACSTD2, LONP1, TMX1, KRT1, F3, IARS1, G6PD, ALCAM, RTN4, ARL6IP4, EPHA2, SLC26A2, CAPN1, HSP90AA1, RPL30, TNC, KITLG, LDHA, ERP29, VKORC1, SERPINF2, KRT9, PSMD2, TNFRSF10A, LRRC15, IARS2, POFUT4, FTH1, B3GALT6, POMK, MUC1, MANF, GPRC5A, DDX39A, MCCC1, FCRL1, CRELD2, ECE1, STEAP4, MINPP1, GTF2I, CASK, EBP, FH, CDH2, HFM1, PITRM1, GNPTAB, BZW1, AIFM1, MFSD12, POSTN, B3GALNT1, CREG1, RACK1, PYCR1, TMEM67, MEGF9, PPIB, AOC1, RAB35, CDC42, SLC12A4, HSPE1, FLNA, SLC25A6, C1GALT1C1, FKBP9, AXL, SMAGP, PRMT1, UST, PC, RPS15A, RAB7A, ANXA1, HADHA, TMEM43, TSPAN3, SURF1, PTGFRN, ELOVL5, OGDH, RPL13, SLC6A6, RPL38, CCDC51, GPAA1, VPS35, PPT1, MAL2, NAGLU, GNAI3, EPPK1, LY6K, GLIPR2, BMP1, CNNM3, ANXA6, LRP1, PTPRJ, UBA1, TPST1, NCAM2, TRAP1, APOH, GNAI1, CCT6A, ADAM10, IGF2, KRT8, SLC44A1, MPZL1, SHMT1, SCAMP3, GRPEL1, ERO1A, SLC17A5, IPO5, CNPY2, MCM3, CCT8, JTB, CDC50A, GOLM1, LAMB2, COX7C, PLOD2, FZD2, CLTCL1, SLC16A7, TENM3, TXN, FSCN1, TUFM, ERH, PTTG1IP, S100A4, TMPO, SEC61A1, RAB2A, BANF1, SIL1, RPS14, ANXA2, STEAP3, TXNDC12, AHI1, SERPINA7, CD63, KRT16, PLXDC2, AKR1B1, ASPH, B4GALT5, AFP, GAS1, PRSS3, NDUFAB1, KRT6A, AGRN, LMNB1, P4HA2, LUC7L2, CLPTM1L, RFTN1, FN1, APOC3, POMT1, MAN1A2, ADAM15, FKBP2, ELAVL1, SLCO2A1, NME1, F2, SLC39A6, EMD, GLUD1, EEF1G, IGFBP3, LAMP2, TMED4, M6PR, NUP205, RPLP2, NCEH1, CELSR1, POGLUT2, SLC22A3, ATIC, CD59, GGH, TEK, RAB21, ATP2B4, EEF1B2, SPTAN1, EIF5A, ITGB8, SLC20A1, AP1B1, LGMN, DNAJC5, ADPGK, EFNA5, ANXA3, SLC16A1, GSN, CSRP2, GALNT3, CHSY3, SFXN3, SERBP1, SURF4, PLOD1, HS2ST1, HSP90AB1, CFL1, EEF1A2, KRT10, SQSTM1, GUSB, EIF4G1, AGPS, PDGFRB, PTGS1, KPNA2, MRPS27, PTDSS1, PDHB, SLC1A4, RDH11, SYNGR2, ICAM1, SEC62, NOMO2, TXNRD1, EDEM3, LMBRD1, ACAA2, KIRREL1, HEG1, GGT1, CS, COX4I1, SLC19A1, MGAT5, TMEM248, SLC31A1, SLC25A4, GLT8D1, FKBP4, RPL27A, SLC39A1, BSG, ENG, MTHFD2, LGALS3, G3BP2, IDH3A, HSPA13, CCDC47, SERPINE1, PMPCB, LTBR, ABCB1, HMGCS1, SLC2A3, ANO6, TMED1, COL3A1, AHNAK, CLPX, SOD2, U2AF2, CTNNA1, PPP2R1A, RPS19, ANKH, QSOX1, C1orf159, TM2D2, PTDSS2, CLCN3, DAG1, PKD2, KCNN4, OPA1, POR, ATG9A, NIBAN2, IGFBP7, ACKR3, HYOU1, SLC1A3, ITIH2, PKM, PGK1, FUBP1, SLC39A10, GANAB, KIAA0319L, SEC61B, TM9SF2, MIA3, CD9, CD109, STT3A, ANXA5, PGAM1, HLA-G, COL5A1, ESYT1, ANXA4, CLDN12, EZR, GSR, GPNMB, LRRC8A, SLC16A3, VDAC2, CD44, IGF2R, MRC2, SYPL1, CAPNS1, GPR108, MYADM, TXNDC15, ERGIC1, AK3, GLMP, SEC63, SDF4, FLNB, NOTCH2, SUMF1, LDHB, UTS2, MIF, ACTG1, SON, RAET1G, RBBP6, CTSZ, F11R, C1QBP, ROR2, LAMA5, SCARB1, UBAP2L, TFRC, ITGB4, GSTK1, HSPBP1, CAD, HSPA8, TMEM109, COL12A1, ACTR2, SLC35B2, APOA1, COLGALT1, TNPO1, EFNB1, PRDX5, PON2, EPHB2, SERPINH1, SDC2, MAN1B1, MANEAL, DDOST, ACAT1, SLC7A1, HNRNPA2B1, TBC1D10B, CANX, TXNDC5, VCL, A1BG, LIPA, CCT4, ALDH2, ERGIC2, FAM234A, RHOG, DSG2, CPM, RDX, MCCC2, AFG3L2, MET, TMEM9, TMEM106B, CACHD1, DHCR7, ABCC3, RPS5, GSTM3, PDHA1, CCT7, EEF2, SFXN1, NNT, PTGES, CDH13, FBLN1, PACSIN3, TNFRSF10B, SLC49A4, RALA, KHDRBS1, ECH1, TM9SF4, GNPTG, CNP, PIGS, SEL1L, THBD, PPIG, NPM1, GAPDH, TAGLN, HACD3, SEZ6L2, MACROD1, JAG1, XRCC6, PFAS, B3GAT3, DCBLD2, ITGA2, EPHB4, LUC7L3, TPCN1, PIGU, ASAH1, CTPS1, RPS4X, PCCA, HSPD1, BPNT2, RAB5C, SF3B1, SLC15A4, GPR107, PSAP, ACIN1, SLC7A6, TRAM1, YARS1, P3H3, MOGS, CALD1, SND1, FAM3A, QSOX2, HEXA, RPSA, ACACA, RPS20, SLC38A10, HSD17B10, SRP9, PRDX1, TTC17, TAGLN2, FASTKD4, RNF149, NPDC1, FRAS1, ATP5F1A, OXCT1, PRSS21, ACVR1, FKBP11, ATP6V0D1, SFPQ, IKBIP, TMX4, RPS2, GPX8, THRAP3, ACBD3, MGAT1, HSD17B4, ALDH7A1, GOLM2, YIPF2, PCBP1, NPR3, SYNCRIP, STX4, ABCC1, PRKDC, RAB34, CAPRIN1, PLXNA2, NSUN2, CD55, SIRPA, G3BP1, ATRN, TAPBP, TM4SF1, GFM1, OAT, CRLF1, STOML2, IQGAP1, SLC38A2, POGLUT3, SLC7A2, NECTIN2, MARCKS, MUC16, CTNNB1, LRRC8C, NDUFS1, ERBB3, RAC1, SLITRK5, MGST3, MYORG, FBN1, ITM2B, PRKCSH, APMAP, ILK, B2M, FAT4, PTK7, SLC38A1, VDAC3, PPP1CB, LRPPRC, PLXNA3, GNA13, LAMP1, EXTL2, SH3BP4, LGALS1, RPLP0, KCNK1, TMEM132A, ITGB3, ERP44, SEC22B, SDC4, FAM20B, LYRM7, MFGE8, MFSD6, DCBLD1, PRDX2, ITGA7, PLA2G4A, RPN2, ALDH18A1, P3H1, GLT8D2, KPNB1, EPHA5, ABCB6, CSPG4, PCYOX1, RPL10A, SLC5A3, FBLN5, SEC11A, NECTIN1, HNRNPK, CD70, FASN, GPC1, SLC12A1, KRT5, FDFT1, CAV1, ANPEP, FUS, ADRA2A, STOM, IPO7, PTPRS, CSRP1, CISD2, STT3B, SLC1A5, RPS12, PTPRF, CCN2, TSPAN9, SLC44A2, GPI, LBR, UGGT2, NRP1, HMGB1, GBA1, P4HB, ST3GAL4, SMPD1, HM13, GLS, ITGA4, TNFSF9, SORT1, RPN1, DLD, UGGT1, CLMP, GART, RPS25, MBOAT7, B4GAT1, MCAM, SLC4A2, VTN, NOTCH3, ATP6AP1, RPL22, PLPP1, IGSF3, THBS1, FAM234B, APLP2, NUP210, CAPZB, CADM1, FIS1, CD82, TMEM184B, CEMIP2, OSMR, CNPY4, BCAP31, PTBP1, TPBG, TMBIM1, FAP, SLC39A14, TYRO3, SLC26A6, EMB, ATP5PO, SLCO3A1, SLC6A15, LAMC1, SLC2A1, TENM2, TKT, CDH6, POLR1B, CHPF, SLC25A11, SRRM1, CTNNA2, LPCAT3, SLC3A2, B4GALT1, CPS1, RBM39
Column: supp_RA118.005114_139760_1_supp_193481_p676m1.xlsx-peptides-Unnamed_38
Caption: Supporting Information

Genes (921): GNG12, CDCP1, ADAM10, CLTC, CTNND1, CHSY3, MTHFD1, IGF2R, ATRN, TMEM59, LGALS1, NENF, ANKH, FDFT1, COL12A1, RPS25, RAB34, RNF149, PLAUR, SLC52A2, CTSD, GLG1, TARS1, RPL38, SLITRK4, RFTN1, RPS17, M6PR, SLC6A8, ICAM5, GPC1, APOB, PIGT, NPR1, EPRS1, RAB7A, LSS, PLXNA3, SSR1, ERO1A, PTPRA, CCT5, PDHA1, ATP1B3, NUP210, LRRC8D, RCN1, MSN, ACTN4, PRDX5, CYP51A1, HS2ST1, SMOC1, SDC4, MYO1C, TSPAN6, CSPG4, TPBG, MANEAL, PGK1, KPNA2, CTNNB1, PLBD2, SLC1A1, BMP1, SLITRK5, DAG1, CPD, A2M, YIPF3, DKC1, RPS2, UBA1, DCBLD1, SEC61A1, VPS35, SEC22B, VAPA, B3GAT3, EIF4A1, GLA, CNPY3, RCN2, ATP5F1A, IARS2, PDHB, SIL1, SLC44A2, FSTL1, FAT1, TMED9, TXNRD1, FDPS, CTSZ, SRSF11, GLS, TFPI, MRPS27, MICA, IKBIP, PPIA, PRDX3, ASPH, SND1, G6PD, ATP2A2, PTK7, LDHA, JUP, PIGS, PFKP, ATP6AP1, ENG, SLC22A5, BCAM, PLXND1, CDH6, EEF1B2, SLC1A5, SLC2A1, FADS2, IGFBP7, TM9SF2, RAB14, NPC1, SLC4A2, ERP44, BPNT2, CD55, ASAH1, TCOF1, TACSTD2, GPR108, HSD17B4, PCCA, XRCC6, MTCH2, HNRNPK, TXN, GOLIM4, PRDX6, ITGA4, VCP, HYOU1, SLC38A5, GALNT7, SLC5A6, SLC38A1, ITGA6, YWHAE, AK3, CISD1, PLD3, LRPAP1, CSF1, RARS1, TRAM1, SNAP23, THY1, SUCLG2, CELSR1, CD151, FBN1, TENM2, SUSD2, ENPP1, LAMB2, TENM3, LRRC8C, ULBP3, CNP, APLP2, SLC25A6, PMPCA, ECH1, EOGT, HSPA4, MUC16, CALR, PHB2, THBS1, TECR, LAMP1, ITGA11, CHPF2, DPP7, HSP90AA1, YWHAQ, B4GALT1, CYC1, DHX15, NCEH1, P3H3, ESYT1, U2AF2, CFL1, DDX1, CLMP, SLC38A2, SLC20A1, EEF1D, CD99L2, MBOAT7, NQO1, MESD, PLCB3, IGSF3, TMEM106B, PON2, STOML2, CRELD2, KRT18, VDAC3, VDAC1, GAS1, LBR, MUC1, RPS3A, TKT, AXL, RPN1, CCDC47, GART, CSE1L, MAP4, PLXDC2, PGD, RDX, TOR1A, LRRC59, P3H1, LMNA, HCCS, MT-CO2, GNA11, SLC19A1, CLCN3, BTN2A1, SPTAN1, RPL13, CNNM3, MCAM, ICAM1, TSPAN3, QSOX1, GANAB, CTTN, PLP2, LPCAT3, ANTXR1, DNAJA1, NCAM2, YWHAG, CD70, GPNMB, SLC3A2, TBXA2R, GOT2, CDH13, TFRC, ANXA3, STOM, ANXA5, NSDHL, RPS14, PRDX4, PRNP, EGFR, ACO2, PFAS, TOR1B, LMAN2, YWHAB, PC, ATP6V0A1, NAP1L1, PDIA4, VIM, CISD2, PIGK, HNRNPD, SLC7A2, EEF2, SLC25A13, GPRC5A, SERINC1, AGK, GPD2, TXNDC15, S100A11, STIP1, HSPA5, ITGA3, TIMP1, SLC44A1, ERP29, CKAP4, ADAM9, ATP2B1, SUCLA2, DCBLD2, ABCB7, MAN1A2, LAMP2, CDC42, SEL1L, GSTP1, HSP90B1, TMEM87A, ZFPL1, GGCX, ATG9A, AHCY, RPS18, ACTN1, SLC46A1, HNRNPA2B1, ITGB3, HSD17B10, AMIGO2, RTN3, SLC17A5, MYADM, CCT2, RPS5, TUFM, EIF2S3, STX4, ANXA11, UGGT1, TOMM40, UGGT2, ITGA5, UQCRC2, SLC7A6, YWHAZ, OXCT1, HSPD1, ATP1B1, MCCC1, CKB, TM9SF4, SCARA3, RPL4, FAT4, NUCLEOLIN, MSMO1, CD46, IGF1R, GDI2, ITGA1, SLC4A7, APP, WLS, HSPB1, EMP3, RNH1, ALDH3A2, HSPA9, ACLY, BZW1, MANF, EDIL3, GLT8D1, SLC26A6, SCD, CCT7, ATP5F1C, GNS, PVR, USP5, CLU, CLIC1, TMEM67, CALU, MYORG, ADAM15, SLC16A7, RBM39, NECTIN2, SERPINE1, VLDLR, DSG2, F11R, TMEM248, PPT1, ABCB1, TMEM43, BSG, HSPA13, SERINC3, SDHA, FAM234A, SSRP1, FBLN1, PLOD1, NHERF1, HEXB, NSUN2, AGRN, SLC39A10, EXTL2, COLGALT1, ST3GAL4, ITGAV, TAGLN2, CAPN2, SORL1, ERGIC3, TMED10, LMAN1, PCBP1, QSOX2, PKM, STT3A, HADHB, APMAP, CD9, EMB, NIBAN2, B2M, SH3BP4, CLPTM1L, TPCN1, TMX3, CCN1, SEC63, SRRM1, MPDU1, PLOD3, PODXL, ATIC, B4GAT1, BST2, CHST14, ALDH2, PDIA6, SURF4, SLC35B2, EPHB4, TXNDC5, MAN1B1, HLA-A, HEXA, F3, TMCO1, GTF2I, TMX1, PLXNB2, TUBA4A, EPHA7, HM13, KCNN4, FLNA, PDIA3, IDH2, PANX1, GFM1, IDH3A, GBA1, GALNT1, ST3GAL1, LUC7L3, RPL5, P4HB, CAP1, GLT8D2, IPO5, SLC39A6, TTYH3, GSTM3, SLC30A1, HADHA, GPAA1, FUBP1, FUS, MGAT2, SERPINH1, TMEM167A, TXNDC12, SEC61B, CTSA, ATL3, PCDH7, SLC12A2, SUB1, CTNNA1, ERMP1, POFUT1, MIA3, OGDH, DNAJC10, TPP1, PROCR, ATP5PB, GLB1, GALNT3, UQCRC1, VDAC2, TMEM165, TMPO, ITGB8, GRPEL1, PRKCSH, FTH1, CRIM1, MOGS, SCCPDH, PHGDH, GNAI2, ACACA, PSMD2, GOLM2, FKBP11, CLCC1, HSD17B12, MYL6, PIEZO1, IMPDH2, PTGFRN, RPL22, SHMT2, ABCC5, PSMD3, DNAJC3, SCARB2, PRSS21, LAMC1, SLC19A2, ITGB1, ACADVL, IQGAP1, ECE1, PFN1, TMTC3, RPS19, TMEM237, NONO, SCAMP3, TEK, MMP14, NUCB1, DNAJB11, ABCC1, ADCY9, PPIB, EPPK1, TNC, PACSIN3, NOTCH2, GNAI1, NPM1, IL6ST, EFNA5, KPNB1, ALCAM, CNTNAP1, EZR, ANPEP, RPSA, LGALS3BP, SLC29A1, TCP1, PMPCB, YARS1, ITGA7, LRRC8A, PACC1, TAPBP, SLC25A10, RPL11, CANX, CCT3, IL1RAP, PRDX2, CADM1, SLC6A6, PLXNA1, SLC16A3, LPL, YWHAH, ATP6V0D1, FAS, EFNB2, ERGIC1, SLC6A9, SFPQ, LAMB1, RAB35, SLC1A4, FERMT2, TYRO3, PTPRK, ANXA4, RAB21, KIRREL1, LAMA5, LPCAT1, RPN2, CD59, HSP90AB1, RPL10A, MGST3, MFGE8, GGH, ERAP1, EIF5, ACTR3, CDC50A, SF3B1, PTPRS, STEAP3, KHDRBS1, TMEM179B, PPP2R1A, GNB2, CAPZB, COX5A, RPS3, ANO6, PRCP, TMEM33, FOLR1, MIF, RPS20, HEG1, ENO1, SLC25A3, COX4I1, PDGFRB, EDEM3, CD63, LMF2, HTRA1, LRP6, IGF2, ABCC4, MCM3, MTHFD1L, HSPH1, NPEPPS, ITGB5, ARF4, SQSTM1, DHCR7, CCPG1, DDOST, FRAS1, FADS1, TMED1, CLDND1, ADAM17, POR, CHPF, ITGB4, UGT8, GSR, LIPA, AGPS, ALDH1B1, SUMF1, EMC1, GRN, CCT8, LANCL1, MDH2, SLC7A5, SDF4, ACAD9, LRP8, ERGIC2, MEGF9, ASNS, NNT, EPHA2, COL5A1, ITFG1, SUMF2, BASP1, PLPP1, MPZL1, SMAGP, C1QBP, VCL, ACAA2, ATP2B4, MRC2, SLC43A3, PHB1, FASN, TOR1AIP1, XRCC5, SLC7A11, ERBB2, SRPRB, NOTCH3, SLCO2A1, HLA-C, LNPEP, COL14A1, CPM, PLA2G4A, LRPPRC, CCT6A, MAGT1, GNAS, SEMA3C, NEGR1, PARK7, ETFA, SEC11A, CXCR4, EFNB1, GUSB, AHNAK, CD47, RAN, TAGLN, SCPEP1, CTPS1, LARS1, LONP1, TRAP1, CDH2, FLNB, SLC5A3, ACOT9, VASN, GNPTAB, ATP1A1, GPX8, ECHS1, ABCC3, HMOX1, RPL12, PTPRJ, NCSTN, EPHX1, CYB5R3, NPNT, RPL9, CD276, VARS1, PBXIP1, S100A4, PGRMC2, COL4A2, SFXN1, LRP1, TLN1, FSCN1, SLC25A11, HNRNPAB, CAND1, RHOG, ALPL, PSAP, STIM1, CSRP1, TMEM245, DYNC1H1, LAMA4, CD82, L1CAM, WNT5A, GLIPR2, CLPX, SLC16A1, TMED4, CCN2, P4HA1, ACAT1, EHD2, SEZ6L2, ROR2, PGRMC1, IGSF8, POGLUT3, MGST1, MET, GALNT2, CANT1, MYOF, CYB5B, CCT4, EPHA5, CERS2, LUC7L2, ACP2, HSPA8, SLC26A2, GOLM1, NCLN, STEAP4, CPS1, TOR1AIP2, CEMIP2, CPT1A, CACHD1, DSTN, PARP1, SLC12A7, HACD3, LDHB, ZMPSTE24, THRAP3, ROBO1, MYH9, SLC7A1, ATP5PO, LDLR, DLD, GNA13, CLN3, P4HA2, CNNM4, MAN2A1, CD44, TNFRSF10A, SDC1, B4GALT5, EEF1G, MARCKS, NECTIN3, FZD2, FAM3C, ABCB6, IPO7, SCARB1, GAPDH, NPR3, RACK1, VAPB, LETM1, CA12, ADRA2A, ATP5F1B, RPS12, TMEM132A, RPL23, NCR3LG1, GNB1, RPS4X, RPS15A, S100A10, CD109, SLCO3A1, TM9SF3, SLC9A6, PRDX1, EIF4G1, FLVCR1, HNRNPM, MCOLN1, NDUFS1, CTSC, SLC22A3, PAICS, GLIPR1, ALDOA, SERBP1, POGLUT2, CD320, LRRC15, PTDSS1, RTN4, TSPAN14, RRM1, FAP, FKBP9, ANXA6, SLC39A14, GNAI3, TSPAN4, SRRM2, MGAT5, STT3B, FKBP10, PLS3, EEF1A2, PLPP2, TM7SF3, GPR107, FZD1, LGALS3, SPCS3, CXADR, PTPRF, ALDH18A1, CS, CRTAP, PXDN, TGFBI, KIAA0319L, TIMM44, PTBP1, PCYOX1, DNASE1L1, ITGA2, YIPF2, SLC25A5, SLC31A1, CLPTM1, NRP1, ATP5PD, SUSD5, NT5E, FASTKD4, LASP1, PODXL2, OAT, ACVR1, IGSF10, FH, RPS16, EPHB2, ANXA1, KIAA2013, PLOD2, CACNA2D1, CD58
Column: supp_RA118.005114_139760_1_supp_193480_pq7qm0.xlsx-Full_CS_Dataset-Unnamed_3
Caption: Supporting Information

Genes (198): SLC16A7, LRP8, RPSA, BST2, TFRC, EFNB2, GNAS, PSMD2, ABCC4, PACSIN3, VPS35, STOM, IGF2, CD63, ANTXR1, GNA11, SLC9A6, TFPI, ECH1, PODXL, LGALS3, CD151, PFN1, SLC19A1, TXNRD1, AK3, PFAS, SLC12A7, PGD, AXL, DSG2, GNB1, IGSF10, HNRNPA2B1, PPP2R1A, MEGF9, EFNB1, ITGB8, RPL10A, GSR, MIF, PGK1, FLVCR1, MYADM, SLITRK5, HSD17B4, TM7SF3, PLP2, MYORG, PLS3, HMOX1, ECE1, CADM1, GPC1, ACTN1, EPHB2, CD55, TYRO3, CDH6, ATP2B4, SFPQ, ITGA5, GDI2, ALPL, OXCT1, VLDLR, SUB1, RAN, NUP210, CACHD1, CPS1, ITGB4, IGSF3, MCAM, PLXDC2, IDH2, SCARA3, EHD2, PRDX5, EEF1A2, CDH2, DCBLD1, STEAP3, EFNA5, LRRC8D, LRRC15, RPS14, DSTN, EPRS1, MMP14, CSF1, SLCO3A1, EIF4A1, SQSTM1, GLIPR1, NHERF1, ST3GAL4, FDPS, HEG1, TMED4, RHOG, IMPDH2, NONO, GLT8D1, HLA-C, PDHB, MTHFD1L, EIF2S3, PLPP1, DAG1, NECTIN3, RAB35, PROCR, PLPP2, ITGA7, CELSR1, IDH3A, GAPDH, CNNM3, CLN3, PDHA1, SLC19A2, KHDRBS1, MRC2, ADAM15, PPIA, ATIC, LRP1, EGFR, VASN, LDLR, RARS1, MUC1, PACC1, ALDOA, SUCLA2, CHST14, RAB21, CLPX, GNG12, DDX1, SLC16A3, LRP6, CD46, TTYH3, GFM1, FERMT2, ACTR3, LPL, USP5, CD59, FDFT1, GAS1, NAP1L1, TARS1, SND1, TOMM40, ASNS, NQO1, SUSD5, ADAM9, CTNNA1, NPR3, ALDH1B1, EPHA2, TENM2, SERPINE1, FUS, TUFM, RPS19, TM9SF4, MRPS27, ATP6V0A1, ITGA6, CNP, ABCC5, KCNN4, MARCKS, SLC31A1, IL6ST, GSTP1, SLC46A1, ACAD9, RAB14, IGSF8, SCCPDH, CKB, TMEM237, SLC12A2, RRM1, EPHA7, IARS2, RPL4, RDX, ITFG1, FRAS1, CD99L2, CLDND1
Column: supp_RA118.005114_139760_1_supp_193480_pq7qm0.xlsx-Reduced_on_CS-Unnamed_3
Caption: Supporting Information

Genes (725): SPTAN1, ARF4, COX4I1, LUC7L3, ATL3, ATP6AP1, TAGLN, CD9, SH3BP4, DYNC1H1, MTCH2, COL12A1, CAPZB, ERGIC1, LASP1, THBS1, SRRM1, LBR, ABCB1, SF3B1, LMNA, RFTN1, SLC44A1, BTN2A1, EIF5, LARS1, ATP5PB, L1CAM, BMP1, SLC43A3, LMAN1, G6PD, HNRNPM, DNAJC3, GRPEL1, SLC35B2, AGK, GSTM3, CLCC1, SMOC1, CLTC, CCT8, FAS, ACLY, PRKCSH, DNAJA1, NPC1, SEL1L, XRCC6, SDF4, ENG, TOR1AIP1, FASN, SORL1, TMX1, CSPG4, SPCS3, GOLM1, PDIA3, ACACA, ZMPSTE24, RPL5, P4HB, CYB5B, RPS4X, PLXNA1, BSG, EMC1, GALNT1, CCDC47, COL5A1, S100A10, CCN2, TUBA4A, ATP5F1C, ABCC3, LAMA5, CACNA2D1, MYL6, MFGE8, CPD, PRDX4, TENM3, STT3A, ATP1B3, GUSB, PIGT, S100A4, FADS1, GALNT3, ACO2, COX5A, SCPEP1, ANXA3, UGT8, STIP1, ANXA6, RPS2, GANAB, SERBP1, GALNT2, ERP29, PMPCA, LDHA, NIBAN2, SLC7A5, PON2, EMB, TXN, THY1, CTSA, STX4, ZFPL1, HSD17B10, RAB34, ANXA1, GNAI2, CCPG1, B4GALT5, VARS1, CAND1, AGPS, QSOX1, HSPA9, ACOT9, FLNB, ALDH18A1, IPO7, YWHAZ, IGF2R, BZW1, F3, PDIA4, POR, TMEM132A, CTSZ, GNAI3, PTK7, TMPO, LANCL1, GOLIM4, PIGS, TOR1A, TECR, TMTC3, FAT1, RTN4, TACSTD2, DLD, TMEM179B, HLA-A, CD44, HSPA13, SDC4, GLG1, DDOST, CLMP, ITGB1, CHPF2, CCT3, AHNAK, NOTCH3, ERAP1, FKBP10, EMP3, TXNDC15, MAN2A1, TSPAN6, NCAM2, WNT5A, ABCC1, YWHAE, ESYT1, ITGA2, YWHAG, NCSTN, SERPINH1, HACD3, CLPTM1L, SLC38A5, SCD, COL4A2, FTH1, HNRNPK, PC, VDAC1, ACAA2, MICA, PPT1, ITGB3, MYH9, TIMP1, U2AF2, PCCA, CAP1, GNS, NUCB1, ICAM5, HEXB, SLC25A10, RPL38, LRRC8C, ATG9A, CCN1, ADAM10, OAT, ATP1A1, CKAP4, PHB2, PCBP1, B2M, GGCX, GPR108, RPS18, PGRMC1, PRNP, ERO1A, GOT2, ABCB6, DNAJB11, SRPRB, RTN3, SLC25A6, IKBIP, TSPAN14, PHGDH, EPPK1, PVR, RNH1, NT5E, NUCLEOLIN, LMF2, B3GAT3, LAMB2, TXNDC12, P4HA1, SLC44A2, ROBO1, MGST1, SDHA, TXNDC5, ROR2, DKC1, PTPRJ, SLC5A6, TMED9, PDIA6, EPHX1, SERINC3, VAPB, NPNT, SLC39A10, FSTL1, FUBP1, TNC, CPT1A, LAMA4, YWHAQ, PRDX6, ADRA2A, FASTKD4, CCT4, CCT5, SLC52A2, PTBP1, LRPAP1, HTRA1, PTGFRN, STEAP4, GPR107, MCOLN1, SCARB2, SUMF2, TMED1, ANO6, ADAM17, PTPRA, GLIPR2, MOGS, MUC16, PRCP, POFUT1, RACK1, UQCRC2, ACVR1, P4HA2, MANF, CTPS1, GRN, SLC29A1, AHCY, UGGT2, SLC25A13, PARK7, KPNB1, RPL12, LAMP1, SUSD2, PMPCB, STOML2, MIA3, ATP5PO, ERGIC3, TPCN1, SLC30A1, PAICS, CALR, CYP51A1, ANXA4, GOLM2, GLT8D2, ATP2A2, PSAP, VDAC2, MDH2, SLC4A7, FZD2, CISD1, RPL23, MGST3, XRCC5, GLS, M6PR, ITGA11, HSPD1, CA12, C1QBP, ERP44, PLOD3, SLC7A1, KIRREL1, CNPY3, ASPH, GPAA1, GNB2, ASAH1, CDC42, CANX, SLC7A2, TMCO1, IPO5, MCCC1, VAPA, RBM39, SCARB1, EDIL3, CTSD, PODXL2, VIM, EIF4G1, HNRNPAB, FOLR1, PCDH7, SLC7A11, NCEH1, CYC1, HSPA8, GNAI1, F11R, ULBP3, LAMB1, ACP2, PLAUR, HSPH1, FSCN1, ACADVL, FAM234A, VCL, SFXN1, S100A11, CD58, ATP5F1A, SRRM2, MT-CO2, YIPF2, TPBG, HSPA5, PGRMC2, ATP5F1B, CAPN2, SLC1A1, STIM1, SHMT2, FKBP11, NPM1, FBN1, TLN1, HCCS, SLC7A6, SEC63, COL14A1, PANX1, CD47, ERMP1, SRSF11, POGLUT3, GPRC5A, NCLN, PKM, VCP, HADHA, SLC4A2, COLGALT1, GPNMB, DHCR7, SURF4, UQCRC1, MSMO1, CHSY3, CDH13, TCP1, BCAM, P3H3, CCT7, RAB7A, MSN, SSRP1, ERBB2, ACAT1, NENF, PLCB3, TAPBP, SLC20A1, PRDX3, SLC6A8, ENO1, SLC25A11, LRPPRC, SEC11A, CCT2, SCAMP3, SLC26A2, GLB1, LDHB, CDCP1, CNTNAP1, RPS20, KIAA0319L, SERINC1, ANPEP, RPS25, PLXND1, SNAP23, ATP2B1, CLIC1, CRIM1, TMEM167A, ERGIC2, SDC1, RPL13, PDGFRB, IGF1R, ATP5PD, JUP, EZR, ALDH3A2, TKT, LAMC1, LGALS1, GNPTAB, SIL1, SLC2A1, FKBP9, CPM, CD82, UGGT1, MPDU1, APMAP, SLC25A3, ITGB5, PLXNB2, LIPA, PXDN, CXADR, TMEM106B, HSP90AB1, TCOF1, APOB, GBA1, MYOF, CALU, SLC26A6, FADS2, AGRN, ATP1B1, SLC6A9, P3H1, SLC25A5, GTF2I, HM13, KIAA2013, CTTN, PARP1, CD276, IGFBP7, POGLUT2, HADHB, NEGR1, SEZ6L2, IL1RAP, TAGLN2, EPHB4, SUMF1, CLCN3, EEF1G, GNA13, NSUN2, ANXA5, EPHA5, SSR1, ANKH, MANEAL, SLC1A5, RCN1, YARS1, DCBLD2, MYO1C, SEC22B, EEF1D, CSE1L, YIPF3, MAGT1, TMEM87A, EEF1B2, CDC50A, PLOD2, TPP1, CYB5R3, TMEM67, ITGA4, CANT1, SLC17A5, TNFRSF10A, LGALS3BP, ADCY9, NRP1, HS2ST1, CTNND1, GAPDH, CLU, HNRNPD, LRRC8A, ATRN, TRAP1, PHB1, APP, PTPRF, PIGK, LMAN2, RPL11, FAM3C, GGH, PIEZO1, SLC6A6, PSMD3, CRELD2, MESD, ITGA3, CS, BASP1, GPD2, SLITRK4, RPS16, HEXA, PTDSS1, FAP, ENPP1, DNASE1L1, TGFBI, PPIB, STT3B, LRRC59, SLC5A3, OGDH, GART, KRT18, EDEM3, SLC38A2, THRAP3, RCN2, RPS17, HYOU1, PLOD1, CEMIP2, TMEM33, LETM1, TMED10, CTSC, FBLN1, PCYOX1, PLXNA3, RPS15A, LONP1, TRAM1, RNF149, PTPRS, LUC7L2, RPS12, SLC3A2, RPS5, PTPRK, EXTL2, TMX3, LNPEP, SMAGP, CFL1, ETFA, TMEM248, NPR1, TIMM44, RPN1, IQGAP1, ATP6V0D1, CERS2, VDAC3, NCR3LG1, ICAM1, EEF2, RPS3, TSPAN3, TM9SF3, TBXA2R, SEC61A1, B4GAT1, APLP2, TOR1AIP2, FH, PBXIP1, SEMA3C, YWHAH, PLBD2, A2M, CD320, CISD2, RPN2, TMEM165, CD70, NDUFS1, NPEPPS, SLC16A1, CHPF, CCT6A, TM9SF2, MPZL1, WLS, PRDX2, EOGT, LPCAT3, ACTN4, MGAT5, CD46, HSPB1, CSRP1, SLC39A6, CTNNB1, TMEM43, GLA, CNNM4, HSPA4, ABCB7, FAT4, MAN1B1, ITGA1, PRSS21, NOTCH2, MAP4, BPNT2, SLC39A14, DHX15, TEK, YWHAB, KPNA2, SLC22A5, LPCAT1, RPL22, PLA2G4A, LSS, CLPTM1, ECHS1, ITGAV, NNT, RPL9, LAMP2, DNAJC10, GPX8, SLC22A3, UBA1, SLC38A1, TMEM59, AMIGO2, QSOX2, ST3GAL1, PRDX1, TMEM245, MET, SUCLG2, DPP7, SEC61B, NSDHL, CXCR4, ALCAM, MTHFD1, GALNT7, ALDH2, PLD3, MAN1A2, MCM3, MGAT2, SLCO2A1, TSPAN4, ANXA11, FLNA, B4GALT1, PFKP, CRTAP, CD109, HSP90B1, FZD1, NECTIN2, RPS3A, TOR1B, HSD17B12, SLC1A4, MBOAT7, HSP90AA1
Column: supp_RA118.005114_139760_1_supp_193480_pq7qm0.xlsx-Increased_on_CS-Unnamed_3
Caption: Supporting Information

Paper: PMC6222108
